Source: Rummagene, which extracts columns of genes from supplementary tables. Genes are given as human symbols even where the study used another organism, and not in the table's order.

Genes (41): CTNNB1, NTRK1, BRAF, CDK12, FAM193A, POR, EGFR, DICER1, PIK3CA, TERT, GLIS3, NRAS, RET, EZH1, CDKN2A, FGFR4, EIF1AX, APC, MEN1, NCOR2, LRP1B, TP53, PTEN, HRAS, TSHR, ALK, TSC2, IDH1, KMT2D, STK11, KMT2C, MET, SPOP, NOTCH1, AKT1, ROS1, RB1, KIT, VHL, GNAS, KRAS
Column: 44321_2025_242_MOESM1_ESM.pdf-0-Gene_name

Genes (24): CPOX, P4HA2, MYEF2, DPP4, TIMP1, H1-5, STMN1, FRAS1, FABP4, CRABP1, CA4, IGSF1, AHSG, ITIH5, ECM1, MATN2, LRP2, HMGA2, TANC2, STEAP4, CD36, RAP1GAP, IGF2BP2, NPC2
Column: 44321_2025_242_MOESM1_ESM.pdf-1-Unnamed_3

Genes (11): ALK, APC, CDK12, AKT1, CHEK2, ATM, CTNNB1, DICER1, BANP, BRAF, CDKN2A
Column: 44321_2025_242_MOESM1_ESM.pdf-2-Unnamed_0

Genes (11): FGFR2, EGFR, FAM193A, EP300, EZH1, EIF1AX, FGFR3, FGFR1, FARSB, FGFR4, ERBB4
Column: 44321_2025_242_MOESM1_ESM.pdf-2-Unnamed_1

Genes (11): ROS1, RET, PLEKHS1, NTRK3, PPARG, POR, RBM10, RB1, PTEN, PTH, PIK3CA
Column: 44321_2025_242_MOESM1_ESM.pdf-2-Unnamed_2

Genes (11): TSC2, STK11, VHL, TSHR, TRIM61, TERT, SMAD4, SPOP, TP53, ZNF148, SUGCT
Column: 44321_2025_242_MOESM1_ESM.pdf-2-Unnamed_3

Paper: PMC12254270
